Source: Rummagene, which extracts columns of genes from supplementary tables. Genes are given as human symbols even where the study used another organism, and not in the table's order.

Genes (24): MRPS22, TRIP11, B3GLCT, ITGA8, EXOSC3, DYNC2H1, CPAP, ASPM, NEK9, BBS9, IFT122, RYR1, ERCC5, SASS6, ATRX, ATAD3A, ETFA, TMEM67, LRP4, FRAS1, MKS1, POMGNT1, BBS10, GLE1
Column: PD-38-33-s002.xlsx-Sheet1-Gene
Caption: reviewed by using the ACMG guidelines that classifies them as variants of uncertain significance (**Table S2**)  Table S2. This table details the results from the 26 cases where a diagnosis was made. The variant is described at the genomic, cDNA, and protein level and shows the ACMG codes and level of evidence used for classification. †Variants were reported on the clinical report as likely pathogenic prior to implementation of the ACMG guidelines and have been reviewed following adoption. The variants were identified by a gene‐agnostic approach and following discussion with referring clinicians were felt to be likely causative in these families  Click here for additional data file

Paper: PMC5836855
